Paper: PMC7603405
Source: Rummagene, which extracts columns of genes from supplementary tables. Genes are given as human symbols even where the study used another organism, and not in the table's order.

Column: NIHMS1613359-supplement-1613359_Supp_Tab_S1.xlsx-enriched_genes-Gene_Symbol
Caption: enriched in the ranked hit list (Figure 2a and Figure ED2, ED3a, ED4 and **Table S1**)
Genes (51): ACE ADRB1 ADRB2 AKR1B1 CAPN1 CAPN2 CCR1 CTSB CTSK CTSL CTSS CTSV ESR1 ESR2 F10 FNTA FNTB GABRA1 GABRB2 GPI HMGCR HRH1 HRH2 HTR3A KCNH2 LTB LTB4R PDE10A PDE3A PDE3B PDE4A PDE4B PDE4C PDE4D PDE5A PGGT1B PIKFYVE PPARG PPT1 PTGS1 PTGS2 RARA RARB RARG RXRA RXRB TACR1 TBXA2R TPSAB1 TSPO VCAM1
